Paper: PMC12562910
Gene lists read by software from the paper's tables and supplementary files (Rummagene). Names were converted to human gene symbols, whatever the organism studied; row order is not kept.

Column: ijms-26-10009.nxml-Table_1-Gene
Genes (22): ARG1 C1QA C1QC C5AR1 COL15A1 COL1A1 COL1A2 COL3A1 COL4A5 COL4A6 COL6A1 COL6A3 FOSB HCK ITGAM ITGB2 NOS1 NOS1AP NOS2 NR4A1 NR4A2 TYROBP

Column: ijms-26-10009.nxml-Table_2-Gene
Genes (8): C1QA C1QB C1QC C3AR1 C5AR1 ITGAM ITGAX ITGB2
